Gene lists read by software from the paper's tables and supplementary files (Rummagene). Names were converted to human gene symbols, whatever the organism studied; row order is not kept.

Genes (11): HDAC11 HDAC5 HDAC1 HDAC7 HDAC6 HDAC10 HDAC2 HDAC3 HDAC9 HDAC8 HDAC4
Column: fmed-08-655956.nxml--HDAC
Caption: into three classes depending on their structure, enzymatic function, subcellular localization, and expression patterns (**Table 1**)  Superfamily of Zn2+-dependent histone deacetylases (HDACs) of the mammalian genome with subcellular localization and reported role in intestinal epithelial cells (IECs) during inflammationHDAC1HDAC2HDAC3HDAC8HDAC4HDAC5HDAC7HDAC9HDAC6HDAC10HDAC11

Paper: PMC8032862
